Paper: PMC11820089
Gene lists read by software from the paper's tables and supplementary files (Rummagene). Names were converted to human gene symbols, whatever the organism studied; row order is not kept.

Column: molecules-30-00437.nxml-Table_1-Abbreviation
Genes (15): SELENOT, SELENOK, SELENON, DIO2, DIO1, SEPHS2, SELENOM, SELENOW, DIO3, SELENOO, SELENOS, SELENOH, MSRB1, SELENOI, SELENOV
